Paper: PMC2897173
Gene lists read by software from the paper's tables and supplementary files (Rummagene). Names were converted to human gene symbols, whatever the organism studied; row order is not kept.

Column: v1.xml-Table_1-Symbol
Genes (242): ADAR AGO2 AHNAK ALB ASPH ATP5F1A ATXN2L BAG2 BYSL C1QBP CAPRIN1 CCAR2 CDC5L CDK4 CELF1 CLNS1A CPSF1 DAP3 DCD DDX1 DDX17 DDX21 DDX3X DDX5 DDX50 DDX6 DHX30 DHX36 DHX57 DHX9 DIMT1 DNAJB6 DSC1 DSP EEF1G EEF2 EFTUD2 EIF2S3 EIF4A1 EIF4A3 EIF4G1 EIF4G3 ELAVL1 ELAVL2 FAM120A FBL FUBP3 FUS G3BP1 G3BP2 GIGYF2 GNL3 GRSF1 H1-10 H1-3 HELZ HNRNPAB HNRNPD HNRNPDL HNRNPK HNRNPL HNRNPUL2 HSPA1A HSPA4 HSPA5 HSPA8 HSPD1 HSPH1 IGF2BP1 IGF2BP2 IGF2BP3 ILF2 ILF3 JUP KHSRP KPNA2 LARP1 LARP4 LARP4B LRRC15 LRRC59 LSM12 LUC7L2 MAP1B MAP4 MATR3 MOV10 MRPL12 MRPL22 MRPL44 MRPL48 MRPS22 MRPS27 MRPS34 MSI1 MSI2 MTDH MTREX MYBBP1A MYH9 NACA NCBP1 NKRF NONO NOP14 NOP16 NPM1 NUCLEOLIN NUFIP2 NXF1 OBI1 PABPC1 PABPC4 PATL1 PCBP1 PCBP2 PGAM5 PHGDH PKP1 POLRMT PRPF19 PRPF3 PRRC2A PRRC2C PRSS3 PSMD2 PTBP1 PURA PURB PWP2 PYM1 QPCTL RACK1 RALY RBM39 RBMX RFC4 RNF10 RPL10 RPL10A RPL11 RPL12 RPL13 RPL13A RPL14 RPL15 RPL17 RPL18 RPL18A RPL19 RPL21 RPL22 RPL23 RPL23A RPL24 RPL26 RPL27A RPL28 RPL3 RPL31 RPL32 RPL35 RPL4 RPL5 RPL6 RPL7 RPL7A RPL8 RPL9 RPLP0 RPS11 RPS13 RPS14 RPS16 RPS17 RPS18 RPS19 RPS2 RPS20 RPS23 RPS24 RPS25 RPS3 RPS3A RPS4X RPS5 RPS6 RPS7 RPS9 RPSA RRBP1 RTCB RTRAF RUVBL2 SART1 SDAD1 SERBP1 SFN SFPQ SLC25A23 SLC25A5 SND1 SNRPA1 SNRPD2 SPINDOC SRBD1 SRPK1 SRRT SRSF6 SRSF7 SSB STAU1 STK38 SYNCRIP TARDBP TOP1 TPI1 TRIM28 TRMT1L TSLIG3A TSLIG3B TSR1 TUBA1B TUBB U2SURP UBAP2L UPF1 USP10 VCP VIM XRCC5 XRCC6 XRN1 XRN2 YBX1 YBX3 YTHDC2 YTHDF2 ZC3H11A ZC3HAV1 ZFR ZNF346

Column: v1.xml-Table_3-Symbol
Genes (43): EIF4G1 RPL10A RPL11 RPL12 RPL13 RPL13A RPL14 RPL17 RPL18A RPL19 RPL21 RPL22 RPL23 RPL23A RPL26 RPL28 RPL3 RPL31 RPL32 RPL35 RPL4 RPL5 RPL6 RPL7 RPL7A RPL8 RPLP0 RPS11 RPS14 RPS16 RPS18 RPS2 RPS20 RPS23 RPS24 RPS25 RPS3 RPS3A RPS4X RPS6 RPS7 RPS9 RPSA

Column: v1.xml-Table_4-Symbol
Genes (13): AGO2 CAPRIN1 DDX6 EIF3A EIF4G1 ELAVL1 G3BP1 KHSRP PABPC1 PKP1 STAU1 USP10 YBX1
